Paper: PMC4477639
Source: Rummagene, which extracts columns of genes from supplementary tables. Genes are given as human symbols even where the study used another organism, and not in the table's order.

Column: supp_gkv184_nar-02838-met-k-2014-File005.xls-Supplementary_Table_S3-Locus
Caption: SUPPLEMENTARY DATA
Genes (19): HLA-DOA, HLA-E, HLA-B, HLA-DMB, HLA-DRB4, HLA-DRB3, HLA-DRA, HLA-A, HLA-DPA1, HLA-F, HLA-DRB1, HLA-DMA, HLA-DOB, HFE, HLA-C, HLA-DQA1, HLA-G, HLA-DPB1, HLA-DQB1
